Gene lists read by software from the paper's tables and supplementary files (Rummagene). Names were converted to human gene symbols, whatever the organism studied; row order is not kept.

Genes (5): LIPH, SLC7A4, FUT1, MLC1, C5
Column: 41598_2024_62790_MOESM1_ESM.pdf-1-Unnamed_5

Paper: PMC11130273
